Source: Rummagene, which extracts columns of genes from supplementary tables. Genes are given as human symbols even where the study used another organism, and not in the table's order.

Genes (78): ACTG1, ACVRL1, ARHGAP19, ASF1B, B3GALT1, BDNF, BMP2K, CACHD1, CCL2, CD34, CD40, CHD1L, CIP2A, CSGALNACT2, EPS15L1, FSCN1, FZD7, GFUS, HPS4, IKZF5, KCNE2, KDM3A, KLHL42, KMO, LIN52, LZTS2, MAGI2, MAP9, MEAK7, MYOZ1, NUP58, ORMDL3, PDXK, PEX19, PLCH2, PLEKHA1, PPARD, PPM1A, PPP2R3C, PRKCA, PRKG2, PROC, PRPS1, PRR5L, PSEN1, PSMA1, PSMA3, PSMB10, PSRC1, RARA, RBX1, RGS10, RPS6KA5, RUNX2, S100A14, SCN4A, SCT, SEMA4A, SLIT2, SMARCC2, SOCS3, SOCS5, SSH1, ST3GAL4, STAT3, STAT5B, TAC3, THRB, TPH1, TRIM46, TRPA1, UBE2L3, UNC119, WDR35, WDR45B, WNT5A, XBP1, YTHDF1
Column: bt-30-1-98-supple2.xlsx-GO_BP-Unnamed_1148

Genes (74): ABCD3, ACVR1B, ADIPOQ, AKIP1, ATF7IP, ATXN3L, BRSK1, BRSK2, C1QA, C2CD5, C3, CABLES1, CAV1, CCL1, CCL3, CD28, CD47, CD59, CD63, CDC42BPA, CDK13, CNTNAP3B, CTNNBIP1, EPPK1, GPAM, ITLN1, KCNE2, LIMD1, MAPK1, MBTPS1, MCMBP, MCUB, MICAL2, MYOZ1, NAV3, NEK4, NR4A3, ODAM, PARD3, PDP2, PPARG, PPP1R16A, PRELP, PRKCB, PRKCG, PROX1, PRPS2, PSMA2, PSMA4, PTPN2, RARB, RNF4, ROCK2, RUNX1, S100A7, SCN4B, SEMA5B, SFRP1, SFTPD, SIX1, SLC7A14, SMARCD1, SNX1, SNX6, TACR1, TIAL1, TMEM203, TRMT10C, TRPV4, UBE3A, UBXN8, USP35, WNT7B, XDH
Column: bt-30-1-98-supple2.xlsx-GO_BP-Unnamed_1149

Genes (73): ABHD6, ANLN, ANO8, ARHGAP44, ATAD5, AVP, BANP, CAV3, CCL3, CCL4, CCNE1, CD27, CD36, CD53, CEP290, CHST12, CNFN, CYP7B1, DNAJB14, EDF1, GPR65, GZF1, H4C1, LRRC14, MAPK3, MARK4, MED1, METTL3, NAT8, NMI, NOS1AP, PAXBP1, PCID2, PEX2, PIWIL1, PKP4, PPP1R9A, PPP2R2D, PRPSAP2, PSMA3, PSMA5, PSMC1, PTPN2, RAPGEF2, RARG, RBP4, RELN, RNASET2, RNF6, ROBO3, RUNX1T1, S100A8, SCN5A, SIX3, SMARCD2, SNX2, SNX6, SOHLH2, STAMBPL1, STK3, TACR3, TAOK1, TIMP1, TMEM9B, TNF, TNFSF4, TOMM70, TRAF6, UCP1, VPS35, WNT11, YWHAB, ZW10
Column: bt-30-1-98-supple2.xlsx-GO_BP-Unnamed_1150

Genes (73): ABCG2, ANO1, ARHGEF10, ARRDC3, AXL, BAK1, BAZ1B, BBS2, BCL2, BST1, BUB3, C3AR1, CBR1, CCL5, CCNP, CCR2, CD80, CNTN2, COA1, CST7, EIF4ENIF1, FCHSD1, FOXN1, H4C4, HELB, JPH1, KLHL8, LDLRAD4, LGMN, MAP3K14, MAP4K2, MAPK8, MED21, MTA1, NDRG4, OASL, PDE8B, PIEZO1, PKN1, PPM1A, PRR5, PSEN1, PSMA4, PSMA6, PSMC2, PSME3IP1, PTPN6, PUM1, RARRES2, RHOF, ROBO2, RRN3, S100A9, SCN7A, SEC24D, SEMA3E, SFRP2, SMARCD3, SMPD3, SOD1, SPG11, SPTBN4, SUDS3, TBX4, TESC, TIMP4, TMIGD3, TNFAIP3, TP63, TUBA1C, UCP2, WDR1, WNT9B
Column: bt-30-1-98-supple2.xlsx-GO_BP-Unnamed_1151

Genes (73): ABCC8, ADAMTS1, BAK1, BANP, BCCIP, C1QBP, CASR, CBFA2T3, CCAR2, CCL7, CCL8, CCNQ, CD74, CD86, CDC42SE1, CEP76, CPEB1, DBNDD2, DDX4, FNIP1, FOXRED2, GALNT10, GPAA1, GSTO1, H2AC25, H4C6, HAND1, HDAC9, HEPH, LAMTOR3, LATS1, LHX3, MAPK11, MCFD2, MED12, PEX5, PRKAA1, PRSS1, PSMA5, PSMA7, PSMC3, PTGS2, PTPN3, PTTG1IP, RAC1, RAE1, RAF1, RBBP4, RELA, RELN, RMND1, RNF8, ROCK1, RPS6KA4, S100A12, SCN3B, SCN8A, SIPA1L2, SLC1A3, SMARCE1, SOS1, SRSF1, SYDE1, TBXA2R, TLK1, TNFAIP6, TRPC5, TYRO3, UCP3, WDR48, WRAP53, WRN, XAF1
Column: bt-30-1-98-supple2.xlsx-GO_BP-Unnamed_1152

Genes (73): AHI1, ARHGAP20, ATP2C2, AURKB, BTK, CCL19, CCL8, CCNF, CD79A, CDC42, CDK5RAP2, CNOT11, CNOT9, CTR9, DYNLL1, FBXL18, GDF15, GPRC5A, H4C12, HDAC8, IFT140, IL26, JADE1, KLK6, KRTAP4-4, MAP2K1, MAP4K4, MTMR1, NKX2-1, NR1H2, PCGF2, PDE5A, PIH1D1, PPP1R10, PRAMEF33, PRDM6, PREX2, PRSS3, PSMA6, PSMB1, PSMC4, PTPN6, RAB17, RAC2, RASA1, RELB, RGS8, RHOU, ROBO4, RORA, RUNX3, SAA1, SAR1A, SCGB1A1, SCN9A, SIGIRR, SLC1A4, SLC46A2, SMO, SPAG1, STAP2, TCIM, TESC, TNFRSF1B, TNFRSF8, TNFSF8, TP53I13, TRPC6, VAMP7, WDR73, XDH, ZC3H11A, ZP4
Column: bt-30-1-98-supple2.xlsx-GO_BP-Unnamed_1153

Genes (74): ALDH4A1, BAK1, BMERB1, C5, CALM1, CBFB, CBL, CCL13, CD79B, CDK5RAP3, COPS2, CTPS2, CX3CL1, CYP26B1, DOCK7, DPF2, DPP10, DSN1, DYNLT1, FGFBP1, GRIPAP1, H4C11, HOMER2, LRRC8D, MAP2K2, MAPK12, MED17, MEIS3, NEURL1, OXSR1, PALS1, PCDH15, PEX11A, PIAS2, PID1, PKD2L1, POU3F2, PPID, PPM1F, PRAMEF19, PREX1, PRKAA1, PRKAA2, PRKCE, PRKD1, PSMA7, PSMC5, PTPN14, PTPRC, PTTG1, RAD17, RASA2, RBBP8, RMND1, RNF113A, RORB, SCN10A, SNX17, SPAST, SUMO2, SYK, TBC1D4, TBPL1, TCIM, TEAD2, TIGD5, TLR3, TNFSF8, TP53BP1, TRAPPC1, TTC17, UMOD, USF1, XRCC1
Column: bt-30-1-98-supple2.xlsx-GO_BP-Unnamed_1154

Genes (73): ANKRD53, ARHGAP21, ASH1L, ASH2L, BBS4, C5AR1, CAV1, CBL, CCL15, CD3E, CD81, CEP135, CGNL1, COL14A1, CYP26B1, DDIT4, DDX28, DHX33, EFHD1, FHL5, GALR2, GDF3, GSTO1, H4C3, HAMP, HHIP, HOMER1, KDM3A, LCE3D, MAML1, MAP2K6, NKX3-2, PHIP, PIH1D1, PLEKHA1, POM121, POMGNT1, PRAMEF20, PRKAB1, PSEN1, PSMB1, PSMB2, PSMC6, PTPRC, RAF1, RB1, RHOT2, RORC, SCNN1A, SDC1, SERPINB3, SH3RF1, SLC23A2, SLC30A1, SLC6A1, SNAI1, SPOCK1, STRADA, TAC1, TGM2, TICRR, TM9SF3, TMEM214, TMEM38B, TPD52, TRIM27, TRIP13, TSPAN8, URI1, VAMP8, VCAM1, XRCC4, ZC3H12A
Column: bt-30-1-98-supple2.xlsx-GO_BP-Unnamed_1155

Genes (71): ACTB, AIM2, AJUBA, AKAP6, B2M, BARD1, BECN1, C3, C6, CAV2, CCL1, CCL16, CCPG1, CD40, CD63, CUL7, DPM1, DRGX, EDC3, EED, ERO1B, FEZF2, H4C8, HAND2, HCN2, HES7, HRH4, HYAL2, IFT20, IFT46, MAP3K13, MID1IP1, PAK6, PBK, PID1, POU3F3, PRKAB2, PRKCD, PRKCH, PRL, PSMB3, PSMD1, PTPRJ, PXDN, PYGO2, RALB, RIC1, RIPOR2, RMDN3, RMI1, SAXO6, SCNN1B, SDC4, SIGIRR, SLC23A1, SLC4A5, SLC6A3, SMG7, SOX1, SPP1, TAF9, TIAM1, TMEM161A, TMF1, TRIP12, USP28, UTRN, VDR, WNT10A, XRCC5, ZDHHC7
Column: bt-30-1-98-supple2.xlsx-GO_BP-Unnamed_1156

Genes (73): ARHGEF2, ATG5, AVP, BAX, BMF, C3, CCL17, CCL2, CCNG1, CCS, CDC23, CREG1, DPM2, DUSP22, ENY2, EPB41L4B, FAM3A, FASTKD4, FRMD5, H4C2, HMGN3, HYAL2, IL1R2, IL27RA, KDM2B, KIF20B, LMO3, MAP3K7, MEIS3, ONECUT2, OR1D4, PHC3, PHIP, PRKACA, PRKCE, PRKCI, PRMT9, PRNP, PSMA1, PSMD2, PTPRC, PTPRK, RANBP2, RAPGEF2, RB1CC1, RBL1, RGS20, RIF1, RPE65, SCNN1D, SDCBP, SGK1, SGSM2, SHC1, SLC2A9, SLC35F6, SMPD4, SNX6, SOX2, SPSB1, SPTA1, SRCIN1, STIM2, TCIM, TNFAIP6, TOX, TRAF6, TRPV4, TWIST1, USP29, VAV1, VIL1, YWHAB
Column: bt-30-1-98-supple2.xlsx-GO_BP-Unnamed_1157

Genes (71): AKAP6, AKIRIN2, APPL2, ARHGAP23, ARRDC4, BAX, BCL6, BDP1, C3AR1, CCL18, CCL3, CCND1, CDK1, CDY1, CELSR1, CEP19, CES2, CHMP4C, CROCC, CRTAM, CTSF, CXCL12, DGAT1, DHX33, DLL4, EZR, FBXL18, FEZF2, GPRC5C, GTF3C4, H4C5, HAP1, INPP5E, LITAF, LOXL3, MAP7, MATR3, MFF, NAPSA, PIGV, PLEKHA1, PPP1CA, PRKACB, PRKD1, PSMA2, PSMB2, PSMD3, PTPRM, PYCR1, RAB1A, RABGAP1L, RAP1A, RASSF10, RNF34, RPS6KB1, SCG2, SCNN1G, SHH, SLC12A6, SLC44A4, SLC6A4, SMYD2, SOX4, SPTAN1, TARBP2, TNFSF4, TNP1, TP63, TRIM24, VCAM1, ZNF16
Column: bt-30-1-98-supple2.xlsx-GO_BP-Unnamed_1158

Genes (71): ACVR2A, ARHGAP44, ASAH2, AVP, AVPR1A, CACNA1C, CALM1, CAT, CCL20, CCL3, CCL3L1, CCNG2, CCR2, CD36, CLDN1, EPB41L5, FGF19, GPRASP3, H4C13, IARS2, IL21, KCNE2, KCNQ5, KLF4, KLHL12, KLK4, MUS81, NAPB, NECTIN1, NLRC4, OASL, OTUD7B, PIH1D1, PIWIL2, POU4F1, PPFIA1, PRKACG, PRKCQ, PRKCZ, PSMB4, PSMD4, PTPRN, RAB2A, RAB7A, RBP4, RIMS2, RNASEL, RPS27A, SAP30, SH3GL2, SHMT1, SLAMF8, SLC8A2, SNX3, SNX4, SOCS2, SOX5, SPIRE1, SPTB, SYCE1, TBPL1, TBXA2R, TESPA1, TNP2, TRH, TRPC3, UNC119, USP37, VCL, VIM, VPS11
Column: bt-30-1-98-supple2.xlsx-GO_BP-Unnamed_1159

Genes (70): ABCD3, ACVR1B, AKIRIN2, ALS2, APOBEC3G, BCL2, CACNA1D, CAND1, CCL19, CCL21, CCL4, CD4, CD53, CNTNAP1, CTC1, DNAJA3, DUSP26, DYNLL1, ELMO1, ESPL1, FBXO11, GBF1, H4C14, HDAC3, HEATR1, HHAT, IFT88, KMT2E, MED12, MESP1, NAT10, NR1D1, PHIP, PHLDB2, POU4F2, PRDM11, PSMA1, PSMA3, PSMB3, PSMB5, PSMD5, PTPN3, PTPRZ1, RAB3A, RAP1B, RBM25, RELN, RIPK1, RSPO3, RXRA, SCO2, SCYL2, SEC16A, SH3GL3, SLC17A9, SLC25A27, SLC8A3, SMURF2, SOX9, SPTBN1, STX8, TADA2B, TOMM22, TOP2A, TRHR, TRIP13, TRPC6, TRPV1, TYROBP, VEGFA
Column: bt-30-1-98-supple2.xlsx-GO_BP-Unnamed_1160

Genes (71): ABCE1, ADGRB3, ALDH1A2, ANHX, ARHGEF10L, BAX, BCL2A1, BMP15, BTK, CCL21, CCL22, CCL5, CDC42SE2, CDK5R1, CLOCK, CPAP, DBF4B, EZR, FGFBP1, FRMD7, GAB2, HYAL3, LATS1, MAP3K12, MFN2, MS4A3, MYOCD, NECAB3, NUP214, ORAI1, PCTP, PGLYRP4, PIWIL2, PKIA, POU4F3, PRKCZ, PRKDC, PRSS8, PSMA2, PSMA4, PSMB6, PSMF1, PVRIG, RAB3B, RAP2A, REG1A, RXRB, SART3, SCARB1, SERPINA6, SH3PXD2A, SHC1, SLC9A1, SMARCAD1, SNX6, SOX10, SPTBN2, STEAP3, TNFSF12, TNFSF13, TOP2B, TRIB3, TRIO, TRPM2, TULP4, UBE2V2, UNC119, USP47, VPS35, WNT1, WNT5B
Column: bt-30-1-98-supple2.xlsx-GO_BP-Unnamed_1161

Genes (70): ACKR3, ACTR8, ATOH8, BAAT, BAK1, BLK, CALR, CAMK1D, CBS, CCL23, CCL7, CCP110, CD38, CD40, CENPN, CHAC1, CNOT9, CTR9, CXCL11, DUSP22, EDEM3, FGGY, GORASP1, HAUS8, HEATR1, HIP1R, INKA2, ITCH, KDM4D, LRP8, MYO19, NAT10, NAXD, NR1I2, OXR1, PPARD, PRDX2, PRTN3, PSMA3, PSMA5, PSMB4, PSMD6, PTPN1, PURA, RAB4A, RAP2B, RBM8A, REG1B, RELA, RXRG, S1PR4, SELENOK, SHANK3, SIAH2, SLC12A6, SLC4A7, SMAP1, SNAI2, SOX11, SRC, STRADA, TNFRSF14, TOP3A, TSC1, TSHB, UNG, USP2, VTN, WNT2, ZC4H2
Column: bt-30-1-98-supple2.xlsx-GO_BP-Unnamed_1162

Genes (71): ADAM9, AJUBA, AZU1, BAG4, BCL2L1, BMI1, BRK1, CAMK2A, CCAR2, CCL24, CCL8, CDK5RAP3, CEP290, CHRNA10, CLSTN3, CNDP2, CNOT8, DENND1A, DERL3, EPPIN, EVI5, KNL1, LDB1, MAPK1, MAPKAP1, MCOLN3, MFF, MID1IP1, MIXL1, MTA1, NR2C2, NUP153, OR2B8, PER2, PKIB, PPARG, PRKDC, PSMA6, PSMB5, PTBP2, RAB5A, RARRES2, RECQL5, RELA, RGL2, RIPK2, RORA, RYR1, SEL1L, SEMA3E, SEMA5A, SERPINH1, SHH, SLC4A8, SOX13, SOX15, SPHK2, SPSB4, SRF, SYDE1, TEC, TRIL, TSHR, TTR, UACA, UQCC1, VDR, VWF, WNT5A, WRAP53, XCL1
Column: bt-30-1-98-supple2.xlsx-GO_BP-Unnamed_1163

Genes (70): ACOT13, AGK, ARHGEF10L, ASXL2, ATP6V0D1, BARD1, BCR, BRAF, C5, C5AR1, CCDC88A, CCL11, CCT3, CD177, CRLF1, CX3CL1, CXCL6, CXCR4, DHX58, FADD, GBA3, GGACT, HDAC9, IER2, IFT20, IFT57, KLHL15, KREMEN1, MAPK1, MAPK3, MUS81, MYO1G, NIBAN2, PER3, PJA2, PKDCC, PKP4, PPBP, PSEN1, PSMA4, PSMA7, PSMB6, PSMB7, PTGES, RAB25, RAB3A, RABGGTA, RB1, RECQL4, REN, RHOT1, RIPOR2, RND2, RPH3AL, RTN4, RYR2, SERPINB7, SHOX2, SOX12, STRIP1, SYNJ1, TAOK2, THOC1, TMBIM6, TMEM108, TRIM27, VEGFA, WFDC1, WNT7A, ZAN
Column: bt-30-1-98-supple2.xlsx-GO_BP-Unnamed_1164

Genes (72): ACOXL, AVP, AVPR1A, BAX, BCL2L2, BMF, C5AR1, CCL13, CD40, CDH1, CREB3L2, CXCL11, DCAF11, DEFA1B, FRMPD4, FZD5, GCM1, GOPC, KREMEN2, MAPK3, MAPK8, MOB2, MORF4L2, NAA50, NEURL1, NLRC5, OXSR1, PAK5, PAXBP1, PDLIM1, PER2, PEX2, PLEKHG5, PPP2R5B, PRKAG1, PSEN2, PSMA5, PSMB1, PSMB7, PSMB8, PSMD7, RAB3B, RAB6A, RABGGTB, RBL1, RIPOR2, RO60, ROPN1, RPL23, RPS3, RPS6KA5, RYR3, SELL, SIM2, SNAP23, SNAP25, SP1, ST3GAL5, STXBP5L, TEK, THADA, TMEM126B, TRADD, TRIB3, TRIM24, TRO, TUBGCP6, UGGT2, UPF1, VEGFB, WNT1, WNT10B
Column: bt-30-1-98-supple2.xlsx-GO_BP-Unnamed_1165

Genes (69): AIFM1, AURKA, BAK1, BDNF, CCKBR, CCL14, CD38, CD40LG, CEP63, CSGALNACT1, CXCL5, DOCK7, DYRK1B, EPM2A, FBXW7, GDPD5, H2AZ2, HDAC4, KCNK13, KRTAP9-4, KYAT1, MAPK11, MAPKAPK3, MFHAS1, MICAL2, MYOCD, NAT10, NR1H4, NUP107, OPN1MW2, PHF10, PIEZO2, PRKAR1A, PRKCZ, PSMA6, PSMB2, PSMB8, PSMB9, PSMD8, RAB13, RAD9A, RAF1, RALGAPB, RBL2, RET, RFX4, RNF135, RPRD1B, RPS6KA3, SELP, SIAH1, SIGLEC5, SIX1, SKIC8, SNCA, SP3, SQSTM1, SULF2, SYT7, TNFSF4, TRPC3, URI1, VEGFC, WFDC1, WNT5A, WT1, XKR8, ZEB2, ZRANB1
Column: bt-30-1-98-supple2.xlsx-GO_BP-Unnamed_1166

Genes (70): APOM, ARHGEF2, ATP6V1G1, AVPR1B, BCL2L1, CCL15, CCR2, CD151, CD177, CD3E, CD44, CDC42, CDK5RAP3, CDKL5, CDY2A, CFAP46, CFAP74, CTR9, CUL5, DSCC1, FBXO38, FBXW7, FIG4, GOLPH3, HOOK3, HRH4, KCNK12, KRTAP4-1, LRSAM1, MAPK6, MAPKAPK2, MUL1, MYDGF, NHERF1, OVOL2, P2RY12, POGLUT1, PPP1R10, PRDM9, PRKAR1B, PRKCD, PSMA7, PSMB3, PTPN11, RAB27A, RAF1, RASGRF1, RGS1, RIOK3, RIPK1, RPS19, RTN4, SIX3, SLC17A9, SLC44A2, SOD1, SORT1, SP4, SPHK1, SYNJ2, TERF2, TIMELESS, TP53INP2, TRPC6, TULP3, UQCC1, VHL, WNT7B, XBP1, XCL1
Column: bt-30-1-98-supple2.xlsx-GO_BP-Unnamed_1167

Genes (67): ACE2, ASXL2, ATG13, ATG5, BDKRB1, CARD14, CCL16, CCR2, CD47, CHMP6, CRADD, CREG1, CRLF2, CX3CL1, DIXDC1, EPC1, FOXH1, GRHL3, ISL2, ITGB1BP1, JPH2, KIF3B, KRTAP4-5, LPIN2, MAP3K13, MAPK11, MAPK3, MAPK9, MARVELD3, MCUR1, MFN2, NKX6-2, NLRC4, NR1D1, PANX2, PPIA, PPP2CA, PPP3CA, PRKAR2A, PSMB10, PSMB4, PSMB9, PSMD9, PYGO2, RAB27B, RAG1, RGS2, RTN4, S100B, SELENOK, SKI, SOD2, SP100, SPHK1, SQSTM1, ST6GALNAC1, STK11, STMN4, TERT, TNFRSF4, TRPV4, TSNAX, UBXN6, UGGT1, VIL1, XBP1, YES1
Column: bt-30-1-98-supple2.xlsx-GO_BP-Unnamed_1168

Genes (68): ADCY10, ANO3, ARHGEF2, CACNG8, CARD18, CCL17, CCND1, CCT6A, CD28, CD40, CEP295, CEP70, CUL4A, EZR, FOXL2, GPR37L1, IL18RAP, INAVA, ISG15, KRTAP4-3, LDLRAD4, LYZL6, MAFB, MAPK10, MAPKAP1, MBD2, MYDGF, NDEL1, NDFIP1, NDUFA12, NIBAN2, NLRX1, NPVF, OPRPN, OR4F29, PPP2CB, PPP2R5B, PPP3CB, PRDM11, PSMB1, PSMC1, PSMD10, PTPRC, RAB5C, RGS3, RGS4, RPS27A, SAFB, SAR1A, SDC1, SEMA3G, SGPL1, SINHCAF, SKIL, SLC24A1, SMURF1, SOX10, ST18, STRIP2, STRN, TBC1D5, TFPI, TNFSF14, TRPM4, TSPY1, TYRO3, YES1, ZNF444
Column: bt-30-1-98-supple2.xlsx-GO_BP-Unnamed_1169

Genes (69): ACKR3, ACTB, AURKB, B2M, BAIAP2L1, BAX, BCL11B, BCL2, BDH2, BGLAP, BIRC7, BMP2, BTRC, CACNG7, CAMK2B, CARTPT, CCL18, CD81, CDC16, CORO1B, CPNE3, FHDC1, GPR55, IKBKE, IL18R1, KRTAP4-2, LGR4, MAPK13, PDGFC, PELI2, PHF10, PHLDA2, PIEZO1, PPID, PPP3CB, PRKAR2B, PSMB5, PSMD10, PSMG2, PTK2, PZP, RAC2, RAPSN, RECQL5, REEP4, RGS4, S100A1, SDCBP, SEL1L, SHQ1, SPI1, SRC, STX3, TGFB2, TMBIM1, TMSB4Y, TNFSF10, TYRO3, TYROBP, USP5, VEPH1, VLDLR, VPS4B, WDR1, YWHAG, ZAP70, ZBED1, ZC3H15, ZC3H8
Column: bt-30-1-98-supple2.xlsx-GO_BP-Unnamed_1170

Genes (69): ABCG1, ACD, ADGRB1, CACNG6, CALM2, CCL19, CCNB1, CCND3, CEACAM1, CTR9, DLGAP5, FBXW7, FXR1, HDAC4, IQGAP1, ITM2C, JPH1, KRTAP3-3, LARP6, MACROH2A1, MAP2K1, MAPK9, MED12, MMRN2, MTMR3, MUL1, MYRF, NAPB, NDE1, NLRC4, NOD2, NOLC1, PDGFC, PELI1, PKMYT1, PPT1, PRKCA, PSMB10, PSMB2, PSMB6, PSMC2, RAD23A, RAF1, RAN, RARA, RECQL4, REN, RGS10, RGS7, RIPK2, RMDN3, S100A7, S1PR2, SCGB1A1, SIX1, SLC28A3, SPIB, SRF, SSH2, STXBP1, TGFBR2, THOC2, TMEM165, TPGS1, TRIM63, TTK, UCN, YWHAH, ZBTB16
Column: bt-30-1-98-supple2.xlsx-GO_BP-Unnamed_1171

Genes (70): ACVR2B, ANP32A, ARHGAP22, AVPR2, BAD, BCAS3, BCHE, BRAF, BSG, CALCA, CCL2, CCL20, CD4, CD58, CD84, CHD1L, CUL5, DLGAP5, FADD, FAIM, FGFBP1, H3C7, HERC2, IST1, KIF15, KRTAP2-4, LATS1, LIN7B, LOXL3, MAP2K1, MAP2K2, MTMR2, MTUS1, NSD2, PDGFC, PPP3CA, PPP3R1, PRAMEF1, PRKD1, PSMB3, PSMB7, PSMC3, PSMD11, RAD23B, RALGAPA2, RANBP1, RARB, RCSD1, RET, RETN, RGS10, RIOK2, ROCK1, S100A8, SCIN, SF3A2, SIX3, SLC39A8, SPP1, TESMIN, TGM2, TLE6, TNN, TP53INP1, TRPV4, TTPA, UNG, VAV1, ZFP36, ZP3
Column: bt-30-1-98-supple2.xlsx-GO_BP-Unnamed_1172

Genes (68): ABCG4, CALM3, CCL21, CCL5, CEMIP, CLOCK, CPNE1, DCLK1, DRC2, EIF2AK2, ELP6, GDF5, GGH, GRIPAP1, H1-10, H4C15, HM13, HMBOX1, IFIH1, IL21, IMPACT, MAML1, MAP2K3, MBD4, MID1IP1, NAPA, NFKBID, NHERF4, NKD1, PLCH2, PPP2R1A, PRAMEF2, PRDM15, PRKCB, PRKCQ, PSMB8, PSMC1, PSMC4, PSMD12, RAB11B, RAF1, RANBP2, RARG, RCVRN, RGS12, RNF40, ROCK2, RORA, S100A9, SELENON, SKI, SLC12A6, SMARCAD1, SOCS5, SRC, SRGAP1, STX1A, TAOK2, THBD, TMEM67, TRIM27, VAMP7, VAV1, VAV2, WNT1, ZNF444, ZNF8, ZYX
Column: bt-30-1-98-supple2.xlsx-GO_BP-Unnamed_1173

Genes (69): ABCC8, ACSS2, AIMP2, ATXN3L, AURKB, AXL, BABAM2, BAD, BCL2, BLK, BMP4, BRCA1, CA2, CAAP1, CACNA1H, CCL19, CCL22, CCNE1, CD70, CDC14B, CFB, CUL7, DDR1, EIF2AK2, ENY2, EZR, HERPUD1, KYNU, LGR4, LMO4, MAP2K5, PCDHGA3, PPP2R1B, PPP3CB, PRCP, PSMB4, PSMC2, PSMD13, PSMF1, PTK6, RAB1A, RAG1, RANGAP1, RARA, RASA1, RGMA, RGS11, RGS13, RGS2, RORB, SACK1D, SELENOP, SEMA4C, SEMA7A, SKIL, SMC3, SPATA31A3, STRA6, SYT1, TADA2B, TAS1R2, THBS1, TTC7A, TWSG1, USP9X, VAV2, VNN1, WNT2, ZEB2
Column: bt-30-1-98-supple2.xlsx-GO_BP-Unnamed_1174

Genes (67): ABCG5, ADAMTS12, ADTRP, ARHGAP10, AVPR2, BMP2, BTRC, CACNA1A, CARD18, CCL21, CCL23, CCNB2, CCNL1, CDC14A, CLN6, CLSTN2, CPNE3, CRLF1, CXCR4, DNAH7, GAL3ST3, GGNBP2, HACE1, HDAC9, HMGA2, KL, LARP6, LGR5, LIMD1, MAP1S, MAP2K6, MAPK1, MAPKAPK2, MCCC1, MFF, NCOR1, P3H1, PARP6, PICALM, PRKCD, PRL, PSMC5, PSME1, PTCH1, RAB3A, RAP1A, RARB, RASGRF2, RGS16, RGS3, RGS9, RORC, SERPINB4, SPATA31A5, SREBF1, ST18, SYT4, THY1, TRIM27, TRPV6, VANGL2, VCAM1, VIP, WNT3, ZBTB24, ZEB2, ZNF649
Column: bt-30-1-98-supple2.xlsx-GO_BP-Unnamed_1175

Genes (67): ABCG8, ACE2, ADAMTS1, ADIPOQ, ARFGEF3, BCL2, BCL3, BGLAP, BHLHE40, CACNA1S, CCL24, CCNE2, CD74, CD9, CDC5L, CPNE1, DNAJC1, DUSP26, EOMES, FAM20C, HAVCR2, HCN2, IL26, KLF5, LRRC4, MAP2K7, MAPK3, NDRG4, NOP10, NUP155, PLEKHM1, PPP2R2B, PPP3R1, PRLR, PRR5L, PSMB5, PSMC3, PSMC6, PSME2, PTK7, RAB22A, RAB4A, RAP1B, RARG, RGS2, RGS4, RNF146, RNF8, RPS6KA5, SKOR2, SLC17A7, SOCS3, SREBF2, TAC1, TBC1D17, TCAP, TIAM1, TM9SF4, TNFRSF10B, TSPY3, TUBB1, ULK4, USP13, VCL, VIPR1, WNT5A, XCL1
Column: bt-30-1-98-supple2.xlsx-GO_BP-Unnamed_1176

Genes (68): ACTB, ALG1, AP1M1, ARNT2, ATAD3A, ATAD5, BID, BMP5, C1QBP, C2CD5, CACNG8, CALR, CAMK2N1, CCDC40, CD27, CDK10, CEACAM1, CH25H, CNTN2, EIF2AK2, FAM3A, FERRY3, FZD1, GRTP1, H2AC25, HEPH, IMPACT, LINGO1, LMOD3, LRFN4, MAP4K2, MAPKAPK2, MORF4L2, NPVF, PDCD5, PDXP, PIRT, PRKCE, PSMB6, PSMB9, PSMD1, PTAFR, PTBP1, PTGS2, RAPH1, RARRES1, RBBP6, REL, RGS4, RIPOR2, RPE65, SDC1, SEMA6A, SERPINB12, SFRP1, SHARPIN, SOX6, SRF, TACR2, TCAP, TNFRSF10A, TUBG1, UBA3, VCP, VIPR2, VPS4B, WNT6, ZYX
Column: bt-30-1-98-supple2.xlsx-GO_BP-Unnamed_1177

Genes (67): ACVRL1, ARHGAP28, BCL10, BCL2A1, BCL6, BCR, BTAF1, C2CD2L, CACNA2D1, CACNG7, CAMK2A, CAV1, CCL1, CCL25, CRTAM, CTR9, DAGLA, DNAJC3, DOK5, DPH7, FEZF2, FZD4, H3C13, HDAC4, IQGAP1, LGR4, LIN7B, LRFN3, MACROH2A1, MAGI2, MAML3, MAP2K5, MVB12B, NEXN, PDLIM4, PIP4P1, PLAAT4, PREX1, PRIM1, PRNP, PSMB10, PSMB7, PSMC4, PSMD2, PTEN, PTPA, RAB25, RAF1, REEP6, RHAG, RHBDF1, RIT2, RNF10, SCPEP1, SDCBP, SGK1, SLC1A3, SLIRP, SRY, TBX1, TBX6, TLR1, TNIP3, TRPV1, TSPY4, UBASH3B, WNT7A
Column: bt-30-1-98-supple2.xlsx-GO_BP-Unnamed_1178

Genes (67): ARHGAP9, ARHGEF5, AVPI1, BCLAF1, BRCA2, CACNB1, CAMK1D, CAV3, CCL2, CD14, CEP41, CLPP, CNTN2, CTNNBIP1, CXCL12, EIF2AK2, ELP3, FZD7, JADE1, JCAD, LHX5, LRRC8A, MAFB, MGAM, MYADM, NDEL1, NKAP, NR2F1, NRP1, NSMCE3, PARD3, PIGQ, PPM1F, PRAMEF22, PRIM2, PRKCG, PRTFDC1, PSMC5, PSMD3, PTGDR, RALB, RB1, RBM38, RCN3, RELA, RHCE, ROBO1, RPS3, RTN4R, S1PR2, SENP2, SETDB1, SLC25A21, SLC71A1, SMPD3, STEAP3, SV2A, SYAP1, TLR2, TSPY8, UBL5, VWF, WNT5A, WNT7B, XCL1, YBX3, ZNF835
Column: bt-30-1-98-supple2.xlsx-GO_BP-Unnamed_1179

Genes (69): ABHD17A, ACE2, ADAMTS9, ATP2C2, BRDT, CCL3, CCNF, CD80, CERS5, CHRNA9, CLOCK, CTAGE9, CX3CL1, DNAJC3, DOCK7, EPPIN, FCHSD2, FZD8, GPR52, JPH3, KDM4A, KLHL12, LOC102724197, MAML3, MAVS, MFSD1, MLIP, NDNF, NHEJ1, NT5M, PARD3, PAX8, PRAMEF15, PRDM6, PRKCH, PRLR, PROX1, PSCA, PSMC6, PSMD4, PTGER1, RAN, RBP3, REST, RHD, RHOT1, ROBO2, RPS6KA3, SACK1D, SFRP1, SH3RF1, SKAP1, SOX6, SPOCK2, SYNGAP1, TBCCD1, TBL1X, TGFB3, THRAP3, TLR3, TMSB10, TNFSF11, TSKS, UBE2O, WAS, WASL, WNK1, WNT10B, YWHAB
Column: bt-30-1-98-supple2.xlsx-GO_BP-Unnamed_1180

Genes (68): ASIC3, BABAM2, BMP4, CA2, CAB39L, CAD, CAPN1, CCL4, CFLAR, DIXDC1, DNAAF2, DOCK10, EDA2R, ESPL1, FBXW7, GOPC, GTF3C4, IL36G, KEAP1, KLF7, LAT2, MBD3L4, MED12, MED13, MEIKIN, MFRP, MMP25, MYLK3, NIT2, P2RY12, PAXBP1, PCBP4, PRDM16, PRKCI, PRNP, PSMC1, PSMD5, PTGER2, PTN, RABEP2, RANBP1, RBBP4, RBM4, RELA, RET, RGN, RHOBTB1, RHOJ, RORA, RPS6KB1, SDC4, SERPINB12, SFRP2, SLC25A19, SOX6, TBL1Y, TCF15, TGFBR1, TIPE2, TLR4, TNKS, TRPV5, UBE3B, WDR45B, WNT2B, WWC2, XPO5, ZNF821
Column: bt-30-1-98-supple2.xlsx-GO_BP-Unnamed_1181

Genes (68): APPL2, ARHGEF2, BCL2L1, BCR, BDKRB1, CACNA2D4, CALM1, CAMSAP3, CASP3, CCK, CCL5, CCND1, CD177, CDT1, CPLX3, DCAF1, DDX54, FAT4, GPR158, KHSRP, KIF20B, LDB2, LGMN, MAP4K4, MBD3L3, MED13, MTMR6, NR1H4, NSD2, PGLYRP1, PKN1, PPIG, PRDM14, PRKAA1, PRMT8, PROK2, PRPS1, PSAPL1, PSMB8, PSMC2, PSMD1, PSMD7, PTGER3, PTGS2, RANBP2, REN, RFK, RIN3, RNF20, RUNX1, SDCBP, SERPING1, SFRP4, SGK1, SLC13A3, SLC5A7, SPANXB1, SPATA2, STAT1, STBD1, SUPT20H, TSPO, USP11, VAMP4, WNT9A, ZNF354A, ZNF821, ZSWIM4
Column: bt-30-1-98-supple2.xlsx-GO_BP-Unnamed_1182

Genes (68): ACTN1, ASAP2, BEX4, BICC1, BMP6, BRSK2, CACNA1D, CAV3, CCL7, CDY1, EPB41L5, FAM20C, FIG4, GAB2, GRHL2, HAND2, KCNK15, LONP1, MAD2L1BP, METTL3, MTMR7, NR1D2, NR1I3, PBLD, PCIF1, PKN2, PPAN, PPP3CC, PRKAA2, PSMC3, PSMD2, PSMD8, PSMD9, PTGER4, RANGAP1, RBP4, RDX, RELN, RENBP, RFPL1, ROBO1, RPS3, RXRA, SART3, SCG5, SFRP5, SKOR2, SLC30A5, SPANXA2, STAT3, SUPT20H, TADA2B, TASP1, TBC1D14, TECTA, THY1, TLR5, TMEM14B, TMEM38A, TP63, TRAPPC9, TRIM15, TRIM62, USP9X, VTCN1, WNT1, WT1, ZW10
Column: bt-30-1-98-supple2.xlsx-GO_BP-Unnamed_1183

Genes (66): ARHGEF7, AZU1, BCL2, BCL2L2, BMP5, BMP7, BUB3, CALM1, CAPN2, CCL8, CYB5R5, DBNDD2, DCHS1, DMRTC2, DNAJA3, DRAM1, FBXL15, FBXW7, HDAC9, INSYN2A, JAM3, JPH2, KLF7, KNL1, MDC1, MED25, MICALL2, MTMR4, MYOCD, MYOM1, NR1H4, PARD3, PAX8, PGLYRP1, PLA2G2F, PRKAA1, PRPS2, PSMB9, PSMC4, PSMD6, PTGFR, RAP1A, REST, RNF8, ROCK1, ROCK2, RPS6KB1, RTN4, RYR2, SHTN1, SLC12A6, SLC26A6, SLC39A4, SMOC2, STAT4, TASP1, TFAP2A, TIAM1, TSPAN8, TWNK, UPF1, WASHC5, WDR35, WNT5A, XBP1, ZC3H12A
Column: bt-30-1-98-supple2.xlsx-GO_BP-Unnamed_1184

Genes (64): ACBD5, ADIPOQ, ADPRM, AICDA, AURKB, BCL10, BCL3, BLM, CC2D2A, CCL19, CDC20, CDC5L, CEP135, CHD7, CLSPN, CTAGE1, CXCR4, CYP26B1, GJC2, MAP3K19, MAPK8IP1, MMRN2, MORN2, NKX2-1, NR1D2, PAGR1, PANX2, PLA2G10, PPP3CA, PPP3R1, PRKAA1, PRKD1, PROX1, PRPSAP1, PSMD3, PSMD9, PTCH2, RAB11A, RAP1GAP, RBM10, REG1A, RET, RNF34, ROS1, RPS19, RUNX1, RYR3, SCO2, SEH1L, SEMA4G, SETD1A, SLC18A2, SLC6A4, SOX17, STAT5B, TBX18, TGFBI, TNFSF18, TRIM27, TSPAN6, TWSG1, WNT7A, XRCC2, ZFAND2A
Column: bt-30-1-98-supple2.xlsx-GO_BP-Unnamed_1185

Genes (67): ACTN2, AKR1C3, ASH1L, BCL6, BMPR2, CALCA, CAPN3, CCL20, CD36, CHD7, DBF4B, DGKI, DMTF1, FUZ, FZD5, HCN2, IL36G, IQSEC1, KIF18A, KMT2B, KREMEN1, LRRC7, LRSAM1, MAP3K14, MICAL1, NDRG2, NMT2, NR2E1, NRXN1, NXN, OXSR1, PCNP, PEAK1, PIDD1, PINK1, PPP3CB, PRKAB1, PRPSAP2, PSEN1, PSMB10, PSMC5, PTGIR, PTPN6, PTTG1, PUM1, RAP1GDS1, REG1B, RFPL1, RPLP1, RPS27A, SAR1A, SELENON, SEMG1, SLC44A2, SORT1, SRGAP2C, STAT6, STC2, SYBU, TH, TMSB4X, TNMD, TYRO3, UMODL1, USP2, XBP1, XRCC5
Column: bt-30-1-98-supple2.xlsx-GO_BP-Unnamed_1186

Genes (66): ACOD1, ADGRV1, ADIPOR2, BACH1, BAD, BDKRB2, BMP6, C1QA, CBLL1, CCL21, CD80, CELF4, CHRD, COQ8A, CREB3L1, CTPS2, ESPL1, EXOC4, GFPT2, HDAC4, IDI2, JPH2, LMF1, MAGED1, NAF1, NEK4, NLGN2, NPFF, NPFFR1, NRP1, NRXN2, PAN2, PANX2, PBK, PERP, PKIB, PLEKHG5, PPT1, PREX2, PRKAB1, PSMC6, PTGIS, PTPN11, RAB11FIP1, RARA, RBM22, RELA, RELN, RFX4, RNF8, RPS3, RPS6KB1, S100A7, SAV1, SCG5, SERPINB12, SLC1A1, SMC1A, SNAI2, SPSB3, SYNJ2BP, THRA, TNR, USP9Y, XRCC5, ZAP70
Column: bt-30-1-98-supple2.xlsx-GO_BP-Unnamed_1187

Genes (61): ACTB, ALX4, ATF7IP, AZU1, B2M, BAAT, BACH2, BDKRB1, CAPN3, CBFB, CCL24, CDY2A, CEMIP, CEP57, CFLAR, CHMP4C, CNTNAP3, DTNBP1, DYSF, EIF4ENIF1, ELL3, FAT4, GDF15, HACD1, IL33, JADE3, LYAR, MFN2, NMT2, P2RY12, PDGFD, PRKAG1, PRKCQ, PSMD1, PSMD10, PSMD4, RAP2C, RASA1, REST, RGN, RRAGC, RYK, S100A14, S100A8, SEMG2, SERPINB11, SH3GL1, SLC1A2, SLC8A3, SMARCA2, SPIRE1, SUPT4H1, THRB, TNF, TNFSF15, TOP2B, TP63, TWF1, UBB, YES1, ZFP36
Column: bt-30-1-98-supple2.xlsx-GO_BP-Unnamed_1188

Genes (66): ANKRD27, ATF7IP, AXIN1, BAG4, BCL2L1, BMP7, CALM2, CCL25, CD1A, CDC34, CHST7, DLGAP5, EIF2AK3, FBXW4, FOXP2, GRHL2, HDAC3, IFT80, KRT38, LARGE1, LMO3, MAGEF1, MTA1, MYORG, NAA10, NAA35, NIBAN2, NOD2, OR13A1, PELI2, PSAP, PSMC1, PSMD2, PSMD5, PTAFR, PTPRC, RAB11FIP3, RAB20, RASA2, RETN, RNF4, RPS27A, RPS6KA5, RRAD, RUNX3, SAA1, SCD, SLC1A3, SMARCA4, SMARCAD1, SPCS3, STAM, STRADB, SUPT5H, TIMP3, TMIGD3, TNFAIP3, TPM1, UBE2A, USP14, VEPH1, VPS35, WDR1, WNT3A, YWHAZ, ZNF16
Column: bt-30-1-98-supple2.xlsx-GO_BP-Unnamed_1189

Genes (65): ACVRL1, ARHGAP11B, AXIN2, AZU1, BDKRB2, BGLAP, BMPR1A, CA2, CAPRIN2, CBFA2T2, CCAR1, CD1B, CDC34, CDK5RAP3, CHRD, CXCL6, DHX33, GDF3, GPRC5C, ITGB1BP1, KAT2B, KIF17, KNTC1, KRT37, MMS19, NR1H4, OR5H6, PELI1, PRKAB2, PROK2, PSEN1, PSMD3, PSMD7, PTCH1, PTGS1, PTK2, PTPRF, RASGRF1, RFPL1, RINT1, RNF40, RNF5, RRAS, SDHAF3, SERPINB3, SH3BP5, SHCBP1, SHH, SIRPG, SLC26A6, SLC4A3, SRCIN1, SUPT6H, SVEP1, TLR2, TNFAIP6, TNFRSF19, TRPC5, UBE2B, ULK1, USP6, VAPB, VPS35, VSIR, ZAP70
Column: bt-30-1-98-supple2.xlsx-GO_BP-Unnamed_1190

Genes (65): ABCE1, AP1AR, ARHGAP39, ASAH2, ATG5, BAP1, BCCIP, BCL6, BDKRB2, BMPR1B, CASS4, CBFB, CCP110, CD1C, CD40, CDC7, CDK1, CDK5R1, CDK5RAP2, CEACAM1, CHMP1B, CXXC4, DOCK5, FGD3, KRT36, LRRFIP1, MCCC1, NHP2, NOD2, NR2E1, OR52E1, OSGIN2, PARP6, PINK1, PLEKHG1, PRF1, PRKCZ, PSMC2, PSMD11, PTEN, PTGS2, PTPRG, RB1, RBX1, RECQL5, RIC1, RNF6, ROBO1, RXRA, SERPINB4, SFRP1, SLC1A4, SLITRK6, SMURF2, TBXT, TNFRSF1A, TRIP13, TRPC6, UBA5, USP2, VAPA, XCL1, ZBTB16, ZFTA, ZNF3
Column: bt-30-1-98-supple2.xlsx-GO_BP-Unnamed_1191

Genes (64): AGBL5, AKR1B10, AURKB, CALM2, CCL2, CCND1, CD1D, CD40LG, CDC42, CDC45, CEACAM1, CLDN5, CX3CL1, ESRP2, FAM20C, FGF23, GINS1, HEG1, IFNK, LRAT, MAP2K4, NCLN, NR4A3, OPN4, OR5H2, PAPLN, PCLAF, PRCP, PRKACA, PRKCB, PRKDC, PSEN1, PSMD4, PSMD8, PTGER3, PTPRJ, RILP, RIOK2, ROCK1, ROCK2, RYK, RYR1, SAV1, SFRP2, SIAH2, SLC1A1, SLC1A5, SLIT1, SMARCC2, SOCS1, SRGN, SYT3, TADA2A, TNFRSF1B, TRADD, TRAPPC11, TRIP12, TRPM2, UCN, USP10, VEZF1, ZBTB16, ZMIZ1, ZPR1
Column: bt-30-1-98-supple2.xlsx-GO_BP-Unnamed_1192

Genes (63): BDNF, CARD9, CCL2, CCL3, CCNB1, CD1E, CD36, CD44, COQ9, CTNNBIP1, DHRS3, DLGAP5, EDF1, EIF5A2, FZD9, HNRNPDL, HPSE2, INKA2, JPH3, KIDINS220, MPIG6B, NR4A3, OR4K5, PCID2, PDE5A, PMEPA1, PORCN, PRKACB, PRR7, PSMD12, PSMD5, PSMD9, PTPRK, RCVRN, RIPPLY1, RNF112, RNPEP, RPGR, RPL10, RYR2, SDC4, SETDB1, SFRP4, SLC1A2, SLC1A6, SLC30A10, SLIT3, SMARCE1, SMPD3, STK24, TAF1, TAOK2, TCIM, TMUB1, TNF, TNR, TP53INP1, TSC1, UCP2, USP8, VPS18, ZNF703, ZP2
Column: bt-30-1-98-supple2.xlsx-GO_BP-Unnamed_1193

Genes (62): BAG4, BCL2, BMPR2, CALM3, CARTPT, CASP2, CASP3, CBLN1, CBR1, CCL5, CKAP5, CXCL12, DHX33, DPP10, ECSCR, FGF23, IL26, KALRN, LLPH, MAVS, MFF, MTDH, MUC13, OR2H2, PGLYRP4, PLXNA3, PRKAA1, PRKACG, PRKCD, PRKG2, PROK2, PSMC3, PSMD10, PTGER4, PTPRM, RGN, RPL11, RPL3, RYR3, S100A7, SCGB1A1, SFRP5, SLC1A3, SLC1A7, SLC39A10, SLIT2, SMO, SPCS3, SYNGR1, TAF2, TBX20, TLK1, TNFRSF8, TNNI3, TP53BP1, TSPOAP1, TUBA4A, USP46, WASF1, ZC3H12A, ZNF703, ZP3
Column: bt-30-1-98-supple2.xlsx-GO_BP-Unnamed_1194

Genes (64): ADAM9, ADGRB1, AMBRA1, ARHGAP31, BICD1, CALM3, CAMK1D, CCL7, CD19, CLTRN, DNAH3, EIF2AK3, FZD5, GJC2, HYAL3, IFT74, IL26, LRP8, MAPK1, MLST8, MTA1, MTA2, MUS81, NIBAN2, NUF2, OR51G1, PAK6, PAPPA2, PKIB, PRDM1, PSMD13, PTN, PTPRO, RAB25, RAB3D, RARS2, RASAL1, RELA, RIPK1, ROBO1, RPL26, RPL4, RSAD2, S100A1, S100A12, SCX, SFI1, SMARCA1, SMG7, SNAI1, SPHK2, TADA2B, TAF4, TNR, TPD52L1, TRAF4, TRERF1, UMPS, VPS33A, WASL, WFDC8, WNK1, XAB2, ZFP91
Column: bt-30-1-98-supple2.xlsx-GO_BP-Unnamed_1195

Genes (65): ADAM12, BAD, BID, BRSK2, C12orf43, CAMK1D, CAMSAP3, CAPRIN2, CARMIL1, CCL19, CELF4, CUL7, DUSP16, EXO1, FOXJ2, FUZ, GPATCH3, HMGA2, IL18R1, ITCH, LATS1, MACROH2A1, MAPK3, MAVS, MYOCD, NCK2, NOG, OR11H2, PAX8, PICK1, PMEPA1, PRKAA2, PRKAR1A, PSMC4, PSMD11, PSMD7, PSMG2, PTH, PTPRR, RAB7A, REST, RHNO1, ROBO1, RPA3, RPL5, RPS3, RPTOR, RSPH1, S100A6, SAA1, SCEL, SFRP2, SLC1A5, SLC2A1, SNCA, SOCS6, SRSF4, TAF4B, TCL1B, TELO2, TPR, TRERF1, TUB, TUBG1, VDAC2
Column: bt-30-1-98-supple2.xlsx-GO_BP-Unnamed_1196

Genes (64): BAX, BRSK1, C5AR1, CAPZA3, CCL21, CD34, CDC6, CDK1, CEP41, COP1, CTNNBIP1, CXCR4, DUSP22, ELMO2, FERMT1, FNIP1, FOXJ2, G2E3, HIP1R, IQGAP1, KDM3A, KLF4, L3MBTL2, LONP2, MAPK4, MSC, NCOA4, NRP1, OR51B4, PABPN1, PDCD1LG2, PRKAR1B, PSMC5, PSMD12, PSMD8, PSME1, PTGS2, PTPN1, RET, ROCK1, RPS3, RPS3A, RTN4, SAG, SIX3, SLC1A6, SLC22A23, SLC2A2, SLFN11, SOD1, SRGAP1, SRSF5, TAF7, TMEM108, TMEM67, TNIP2, TPT1, TULP1, UGGT1, VDR, WDFY1, WNT3A, WNT5B, XCL1
Column: bt-30-1-98-supple2.xlsx-GO_BP-Unnamed_1197

Genes (65): AGPAT3, AIP, AKTIP, AMIGO1, ARHGAP18, ASAP3, C1orf35, C3, CALR, CD276, CD3G, CDC20, CDK11B, CLOCK, COL20A1, CRPPA, CTR9, CUL4B, CX3CL1, CXCL6, DCAF6, GGTLC2, KDM3A, KLF5, MAD1L1, MAPK6, METRN, NAV3, NEUROD4, NLRP2, NRP1, OPN1MW2, OR51B2, PDGFD, PIGM, PRDM11, PRKAR2A, PSMC6, PSMD13, PSME2, RFC1, ROCK2, RPL5, RPL7, RPS4X, RPS6, RPS6KA5, RTN4, SCN1A, SDHAF3, SERPINB3, SKI, SLC1A7, SLC2A3, SMURF1, SOX2, SRSF6, SYNGAP1, TAOK1, TCL1A, TRAK2, USP26, VEGFA, WDR19, ZNF335
Column: bt-30-1-98-supple2.xlsx-GO_BP-Unnamed_1198

Genes (63): ACKR3, ACVR2B, AGPAT4, BAD, BAG6, BCR, BMP2, CAND1, CD40, CD84, CEACAM1, CPEB4, CXCL11, CXCL12, CXCL16, DCAF6, DDX21, DOCK10, GPAM, GPSM3, GREM2, HSP90B1, INAVA, LIMS2, MAPK7, MAVS, NAV1, NKX6-2, NPRL3, NRXN1, OR4C5, PDCL3, PELI1, PGAP3, PROM1, PSMC2, PSMD1, PSMD6, PSMD9, RAPGEF2, RFC2, RPL11, RPS6KA1, SCN1B, SEMA6A, SGTA, SLC25A27, SLC2A4, SMARCD3, SNX25, SOX3, SPTBN4, SRCIN1, STARD13, SUPT7L, TAF9, TMEM259, TULP1, UBB, USP26, VANGL2, VGF, WNK1
Column: bt-30-1-98-supple2.xlsx-GO_BP-Unnamed_1199

Paper: PMC8724844 (part 130 of 138)
